Paper: PMC13649029
Gene lists read by software from the paper's tables and supplementary files (Rummagene). Names were converted to human gene symbols, whatever the organism studied; row order is not kept.

Column: pone.0359270.s003.xlsx-Hoja1-GENES
Genes (550): CD3E HSD17B10 RPS26 POLH PEX3 NKX2-5 HBB FOXP3 MANBA SLC26A3 ARG1 SGPL1 STAR COL1A2 CFAP300 GP1BA ODAD3 RPS24 GSTZ1 IVD ANO1 G6PC1 PEX11B HESX1 C3 PEX2 ABCC8 AQP2 GNPTAB SLC19A1 CYP27B1 ERCC4 CFAP298 SLC39A7 CYP17A1 IRAK4 ZBTB24 PEX19 AGK ABCD4 HSD3B2 OPA3 DNAAF3 AGL PTS PSTPIP1 CYP11B1 ETFA COQ4 NFKBIA F8 GPIHBP1 AP3B1 SLC3A1 GP1BB SLC25A20 APOC2 LEP ENPP1 MMUT MMACHC DRC1 SLC7A7 TMEM70 LIG1 WAS NCF4 CFTR IL2RG PAX1 NEUROD1 DBT SCNN1A GNAS STX11 SLC5A5 XPC SH2D1A GALM COL4A5 XPA AGRN TPP1 DNAAF2 IL10RB PAX8 RSPH4A MC2R TBL1X SI GLA ETFB LRP5 REST TSHR RPS7 GNPTG DPAGT1 IRS4 CD79A FTCD TPO CBLIF ACADVL ALDOB CASR DNAAF11 PEX5 TIMM50 TCN2 RSPH1 CFD SYT2 CFH POR VDR CD3D CAV1 POU1F1 RNPC3 DRC2 ADA2 HMGCL MTTP POMC PPM1K AHCY TRHR DOCK2 GALNS LYST NHEJ1 PNP HOGA1 MCM4 SP110 CEBPE ATP5F1D SLC18A3 C6 SLC26A4 GPR101 DNAH9 ADA UGT1A1 SPAG1 HIBCH GNMT CFB GALNT3 VAMP1 IL10RA CCNO IDS DNMT3B ALDH7A1 HADH SLC25A1 FGF23 AMN DNAAF5 BLNK ACAD8 BCKDHB AKR1D1 ERCC5 FERMT3 RB1 CHRNE PGM1 GCH1 FBP1 CLCN7 SLC46A1 GHR CD320 SLC30A10 PMM2 DUOXA2 ZAP70 XIAP ODAD2 DNAJC12 FLAD1 C7 MMAB SLC19A2 INS NADK2 SLC22A5 GP9 FAH SLC25A15 UROD MCEE PROP1 CFI COQ2 ALG14 COL4A3 IFNGR2 FOXN1 MCCC2 CDKN1C ITK FGG FGB SLC2A1 F10 TBX1 DDC FECH CYP11B2 SLC9A3 IFITM5 GM2A EFL1 SUCLG1 ATP6V0A4 SLC37A4 MLYCD PSAP ALDH5A1 AVP EIF2AK3 IRF8 RPE65 IYD MTR QDPR CBS SLC52A1 RAB27A TAFAZZIN CORO1A TTPA LMF1 COASY OAS1 COQ8B AK2 CPT1A LHX4 RAPSN SNX10 GALE SCNN1G RAG1 CLPB MAN2B1 SGSH NKX2-1 BTK GBA1 DCLRE1C SLC12A1 ACADM LCK APOB SLC25A13 NLRP3 HSD11B2 MMADHC PPOX FOXE1 MTHFD1 ACADS DLD BCKDK HTRA2 OTOF SKIC2 SBDS BTD CHRND GAMT NCF2 AIRE CYP27A1 C9 ITGB2 CUL3 CPT2 PEX6 CYP21A2 PRKDC ALAS2 SMPD1 RAC2 MYD88 LDLR DOK7 PEX10 F13A1 LIG4 THRB LPL BCAT2 GHRHR MUSK OTC DNAH5 C5 F2 GCK RSPH3 CCDC39 THRA RPL15 KCNJ11 GAA OXCT1 DNAI2 BAAT GRHPR ODAD1 CPS1 PHGDH MRAP DNAH11 GALT BCKDHA MAGED2 RASGRP1 FCHO1 UROS DUOX2 CHRNB1 POLE ITGB3 SLC5A1 NAGS CYP11A1 CA5A ADK PCCA SUCLA2 HADHB PLPBP RAG2 ABCD1 ERCC2 PREPL TSHB MCCC1 ALDH6A1 WT1 RFXANK EDAR HSD17B4 CD79B DNAAF4 COL4A4 GNS CTPS1 ACOX1 PNPO COLQ SAR1B ASL DDB2 TBX19 NR3C2 MCIDAS MCOLN1 MICOS13 EPCAM CAD APRT AMACR ATP5F1E TPK1 F5 ZMYND10 FAM111A STK4 EDA CD40 PIK3R1 TCIRG1 PEX14 IKBKB HCFC1 SUGCT IL2RA CD3G DGAT1 HELLS HYDIN ARPC1B ODAD4 SERAC1 C8A RFXAP DNAJC21 ATPAF2 DNAAF19 F9 GLUD1 HGSNAT SLC39A4 AGXT SCNN1B ASS1 HSD3B7 PCBD1 RPL35A CTNS LHX3 JAK3 PRDX1 MTRR RPL5 ERCC3 CA2 DNAI1 LIPA LEPR DOCK8 CYBB NR0B1 SPINT2 C2 ARSB TCF3 CD247 MAT1A CHRNA1 PTPRC TRPM6 PCCB DRC4 TF CCDC40 CYP2R1 COQ6 AUH OTX2 MMAA NEUROG3 PHEX SMARCD2 PPT1 PEX13 KCNJ1 ALG2 RFX5 SAMD9 PAH RPL11 ATP6V1B1 TH KLHL3 FOLR1 PLS3 WNK1 MAGT1 ACSF3 IL7R EDARADD PC STXBP2 CHAT ACADSB SLC5A7 RPS17 PTF1A F7 NBN GCDH TAT COL1A1 AP3D1 CIITA SOX3 CYBA PEX26 LAT GALK1 GALC ARSA CD40LG CYBC1 DMTF1 GATM GFPT1 C8B ADAMTS13 SRP54 GLIS3 PKLR NNT IGSF1 SLC34A3 SLC19A3 HADHA MPI CAVIN1 PRF1 AVPR2 BSCL2 HMGCS2 ALPL SLC25A32 FOXJ1 PEX1 TNFRSF11A IFNGR1 RSPH9 CD70 IGLL1 PEX12 DNAAF1 SLC4A1 COL13A1 SLC52A2 HLCS AGPAT2 SKIC3 HPD TG SLC52A3 IDUA GCM2 ITGA2B IGF1 CYP7B1 PEX16 DNAJC19 SCN4A ETFDH ABCC6 CFP AAAS STAT1 CUBN LMBRD1 F13B LDLRAP1 DHFR GH1 TTC7A MTHFR UNC13D CDCA7 ETHE1 ACAT1 RPS10 FGA IL2RB

Column: pone.0359270.s006.xlsx-S6_Table-Gene
Genes (80): COMT RARG UGT1A6 UGT2B15 CYP2J2 CYP3A43 CYP1A1 DPYD MTHFR HTR1A DRD2 CYP2E1 SLC15A2 ADRB2 GRIK1 HTR2A CFTR GRIK4 CYP2A6 CYP3A5 SLC22A2 UGT1A4 SLC47A2 CYP1A2 RYR1 GRIN2B GSTT1 XPC CYP2C9 CACNA1S GSTP1 CYP4A11 OPRM1 CYP1B1 CYP4B1 DBH UGT1A1 ABCB1 ITGB3 SLC28A3 CYP2F1 VKORC1 ATM CYP2A13 POR F5 OPRK1 TBXAS1 IFNL4 GSTM1 F2 G6PD SLCO1B1 BCHE ITPA CYP2C19 ACYP2 CYP3A4 ABCG2 NAT2 CYP2B6 UGT2B7 SLCO2B1 IFNL3 TPMT ADRA2A NAT1 NUDT15 SLCO1B3 SULT1A1 CYP2R1 BDNF CYP2D6 CYP4F2 CYP2C8 CYP3A7 ANKK1 CYP19A1 APOE SLC6A4
